Source: Rummagene, which extracts columns of genes from supplementary tables. Genes are given as human symbols even where the study used another organism, and not in the table's order.

Genes (72): CFTR, LIG4, ELANE, RAG2, PNP, ADA, UNG, FOXN1, NFKB1, CD3D, DGCR2, RAB27A, CARD9, TBX1, IFT140, STAT3, IKBKB, RAG1, ITGB2, CARD11, CASP10, IL7R, IRAK4, SLC7A7, DOCK8, GATA2, WAS, CBS, IFIH1, TTC7A, RTEL1, MTHFD1, TRNT1, IL10, MTHFR, PGM3, IFNGR1, CASP8, IL10RA, PRKCD, ICOS, C3, PARN, C2, ATM, NFKB2, IRF2BP2, EPG5, AIRE, TLR9, SMC3, ZAP70, CHD7, RAD50, CD40LG, IFNGR2, CD19, FCGR3B, CREBBP, JAK3, CR2, KRAS, DAO, LRBA, CD86, F5, SKIC3, STAT1, BCL11B, CXCR4, TLR3, BTK
Column: v1.xml-Table_2-Gene_Defect

Paper: PMC8183626
